Paper: PMC5684342
Gene lists read by software from the paper's tables and supplementary files (Rummagene). Names were converted to human gene symbols, whatever the organism studied; row order is not kept.

Column: 41598_2017_15670_MOESM4_ESM.xls-Sheet0-Upstream_Regulator
Caption: was increased activity of senescent-associated upstream regulators including TP53, IL1, CDKN2A and RB1 (Table **S3**)  Table S3
Genes (18): TFEB, BNIP3L, SMARCA4, TCF3, IL1A, TP53, NUPR1, HTT, CDKN2A, IL1B, IL17A, OSM, TNF, SMARCB1, TGFB2, RB1, IKBKB, TGFB1

Column: 41598_2017_15670_MOESM3_ESM.xls-Sheet0-Upstream_Regulator
Caption: the activation of various upstream regulators commonly associated with stress responses and senescence (Table **S2**)  Table S2
Genes (17): OSM, DYRK1A, FOXO3, NUPR1, EHF, NLRP3, IFNG, IL27, IL1B, NPPB, TP53, ROCK2, INSIG1, FOXP3, RB1, TNF, CDKN2A
